Paper: PMC7889871
Source: Rummagene, which extracts columns of genes from supplementary tables. Genes are given as human symbols even where the study used another organism, and not in the table's order.

Column: 41467_2021_21246_MOESM5_ESM.xlsx-E13_5_related_to_Figure_5-signaling_pathway
Caption: by growth factor pathways such as PDGF, NGF, FGF, EGF, and ANGPTL, while groups #**2**  Supplementary Data 2
Genes (15): APLNR, CRYGC, EGF, IGF1, IL2, IL4, KIT, NAMPT, NGF, PROS1, PTN, RNASE2, TNFSF11, TNFSF12, VEGFA

Column: 41467_2021_21246_MOESM5_ESM.xlsx-E14_5_related_to_Figure_5-signaling_pathway
Caption: by growth factor pathways such as PDGF, NGF, FGF, EGF, and ANGPTL, while groups #**2**  Supplementary Data 2
Genes (17): APLNR, CRYGC, EGF, IGF1, IL2, IL4, KIT, LIFR, NAMPT, NGF, OSM, PROS1, PTN, RNASE2, TNF, TNFSF11, VEGFA
